Source: Rummagene, which extracts columns of genes from supplementary tables. Genes are given as human symbols even where the study used another organism, and not in the table's order.

Genes (275): ABHD2, ACVR1, ADAMTS9, ADCY1, ADCY10, ADCY7, ADD3, AEBP2, AFG1L, AGMO, AGPAT4, AJAP1, AKT1, ALDH5A1, ANKS1B, APOO, ARCN1, AREL1, ARHGAP22, ARHGEF3, ASB2, ATRNL1, BABAM2, BICD1, BNC2, CAMKMT, CAND1, CBFA2T3, CCDC148, CCNJL, CD82, CDC42BPB, CDC42EP3, CDH12, CDH2, CHLSN, CHN1, CLDN12, CMTM8, CMTR1, CNST, CNTNAP2, COL11A1, COL14A1, COL4A1, COL5A1, COP1, CPNE4, CPS1, CPVL, CPXM2, CRAMP1, CSMD1, CTDSPL2, DAB1, DCC, DEPTOR, DGKB, DIS3L2, DLG2, DNM3, DOCK2, EEA1, EEF2, EGFLAM, EGFR, EIF4G3, EML4, ENOX1, EPHA4, ERBB4, ERBIN, ETV5, EXT1, FADS2, FAM53A, FAXDC2, FBH1, FBXL18, FBXO5, FCHO2, FERMT1, FNDC3A, FOCAD, FOXN1, FTO, GABRB2, GALNT13, GARRE1, GAS2, GAS7, GATB, GCA, GCG, GLIS3, GNAI2, GPATCH8, GRIK2, GRM5, GRM8, HCN4, HECTD4, HMCN2, HSF2BP, IGF2BP3, IMPACT, ITGA1, JPH3, KCNG1, KCNH7, KCNH8, KCNIP4, KCNMA1, KHDRBS2, KIF1B, KIF23, KLF12, LARP1B, LDB2, LMF1, LPAR3, LRFN2, LRPPRC, LYN, MAGI2, MAPKAP1, MAPKAPK2, MARCHF1, MBNL3, MBOAT2, MCF2L, MCTP1, MELK, METTL25, MRPS27, MSH3, MSH4, MTHFD1L, MTUS2, MYLK4, MYO1D, MYO3A, NAALADL2, NALF1, NARS2, NCKAP5, NCOA2, NEGR1, NEK10, NETO1, NEURL1B, NFATC1, NIBAN1, NOL4L, NPC1L1, NRXN1, NRXN3, NTNG2, NUDCD3, NUP85, OGDH, OLFML2A, OPTC, PALS1, PAN3, PAPPA2, PCM1, PCOLCE2, PCSK6, PDZD8, PDZRN3, PELI1, PELI2, PHAF1, PHF14, PHF21A, PHYH, PIK3R1, PKMYT1, PLEKHG1, POU6F2, PPA2, PPIL6, PPP2R5C, PPP3CB, PPT1, PRKCI, PRPSAP1, PSEN1, PTPN14, PTPRB, PTPRG, PTPRK, PTPRZ1, PXDNL, RAB3GAP2, RALGAPA2, RAPGEF5, RASSF2, RASSF9, RBFOX1, RBFOX3, RBM28, RBMS3, RERE, RGL1, RGS17, RNF32, RSF1, RYR3, SAMD4A, SCAF8, SCN10A, SENP1, SFMBT2, SGCZ, SIAH3, SLC12A6, SLC18B1, SLC1A1, SLC22A16, SLC25A19, SLC35F1, SLC35F4, SLC44A5, SLC45A4, SLC6A18, SLC7A8, SLC9C2, SMOC2, SMOX, SMS, SNCAIP, SND1, SNTG1, SORCS1, SOX6, SPIC, SPMIP8, SPOP, SPOUT1, SPTBN1, STARD13, STX2, SVOP, SWAP70, SYNE1, TAF12, TBC1D14, TBC1D16, TBL1XR1, TDRD9, TLE4, TNS3, TPK1, TRMT61A, TSACC, TTC27, TTC28, TTLL11, TTLL6, TUBGCP3, UBAC2, UBTD2, ULK4, UTRN, VPS13A, VPS41, VSX2, WWP1, WWTR1, ZCCHC7, ZFYVE28, ZHX3, ZNF770
Column: EMS174270-supplement-Table_S4.xlsx-Table_S4C-Unnamed_16
Caption: of insertions detected. In DFT1, however, no clear evidence of LINE-1 activity was found (**Table S4**)

Genes (12): AMZ1, AOPEP, CDH13, GTF3C2, HCN1, MAGI3, PARD3B, RAB31, RBM20, UBE2K, VIT, ZBTB20
Column: EMS174270-supplement-Table_S4.xlsx-Table_S4D-Unnamed_7
Caption: of insertions detected. In DFT1, however, no clear evidence of LINE-1 activity was found (**Table S4**)

Genes (8): AOPEP, CDH13, GTF3C2, HCN1, MAGI3, PARD3B, VIT, ZBTB20
Column: EMS174270-supplement-Table_S4.xlsx-Table_S4D-Unnamed_8
Caption: of insertions detected. In DFT1, however, no clear evidence of LINE-1 activity was found (**Table S4**)

Genes (11): AMZ1, AOPEP, GTF3C2, HCN1, MAGI3, PARD3B, RAB31, RBM20, UBE2K, VIT, ZBTB20
Column: EMS174270-supplement-Table_S4.xlsx-Table_S4D-Unnamed_14
Caption: of insertions detected. In DFT1, however, no clear evidence of LINE-1 activity was found (**Table S4**)

Genes (7): AOPEP, GTF3C2, HCN1, MAGI3, PARD3B, VIT, ZBTB20
Column: EMS174270-supplement-Table_S4.xlsx-Table_S4D-Unnamed_15
Caption: of insertions detected. In DFT1, however, no clear evidence of LINE-1 activity was found (**Table S4**)

Genes (1833): AAMP, ABCA10, ABCA12, ABCA3, ABCA4, ABCA7, ABCC10, ABCC8, ABCC9, ABCD4, ABCG2, ABCG8, ABHD11, ABHD17C, ABLIM3, ABR, ACAP1, ACBD3, ACE, ACOT7, ACOX1, ACSL5, ACTC1, ACTL7A, ACTL9, ACTN4, ADAM10, ADAM11, ADAM18, ADAM30, ADAM33, ADAMTS15, ADAMTS9, ADAP2, ADARB2, ADCY1, ADCY2, ADCY6, ADCY7, ADD1, ADGB, ADGRA3, ADGRB1, ADGRB3, ADGRE1, ADGRE5, ADGRG7, ADGRL1, ADGRL2, ADGRV1, ADIPOR1, ADIRF, ADRA1A, AEBP2, AFG1L, AFTPH, AGBL4, AGO2, AHNAK, AIFM3, AJAP1, AJM1, AKAP13, AKAP9, AKT1, ALAS2, AMZ1, ANAPC11, ANAPC4, ANGPT4, ANKDD1B, ANKEF1, ANKIB1, ANKRD11, ANKRD12, ANKRD13B, ANKRD13C, ANKRD52, ANKRD60, ANKS1A, ANO2, ANO4, ANO8, AOC1, AOX1, AP1G1, AP2A1, AP2B1, AP2M1, AP3B2, APAF1, APC, APOB, APOL6, AQP6, ARAP2, ARC, ARFGAP3, ARFGEF1, ARHGAP21, ARHGAP4, ARHGAP5, ARHGAP8, ARHGEF11, ARHGEF18, ARHGEF28, ARHGEF37, ARHGEF40, ARID5A, ARIH1, ARMC12, ARMC9, ARNT, ARSF, ARSG, ARSI, ART1, ART5, ASIC2, ASIC4, ASNS, ASPM, ASTL, ASTN2, ATF6B, ATF7, ATG16L1, ATG2B, ATG7, ATL3, ATM, ATOSB, ATP12A, ATP1A4, ATP2A1, ATP2B1, ATP2B4, ATP5F1A, ATP6V1A, ATP8A2, ATPAF2, ATR, ATRX, ATXN10, ATXN2, ATXN2L, AUTS2, B4GALNT2, BARHL1, BAZ1B, BAZ2A, BBOX1, BBS12, BCAR1, BCAT1, BCL9, BCL9L, BCORL1, BDP1, BECN1, BEND2, BEND3, BEND4, BEND5, BIN1, BIRC5, BLOC1S5, BLTP2, BLTP3A, BLVRA, BMP15, BMP3, BMP4, BNIP5, BOD1L1, BOLA3, BPHL, BPIFC, BRAF, BRAP, BRWD3, BSN, BTBD8, BUB1B, C17orf75, C1R, C1S, C1orf116, C1orf50, C5AR2, C6, C6orf132, C8orf48, C8orf76, C9orf85, CA12, CABIN1, CABP1, CABP2, CABS1, CACHD1, CACNA1E, CACNA1F, CACNA1G, CACNG1, CADPS2, CAGE1, CALCOCO1, CALCRL, CALU, CAMK2D, CAMK2G, CAMSAP1, CAMSAP2, CANX, CAPN10, CAPN14, CAPS2, CARD9, CARMIL3, CASD1, CASKIN2, CASP4, CASP8AP2, CASTOR1, CATSPERT, CBFA2T2, CBS, CBX6, CC2D1A, CCAR1, CCAR2, CCBE1, CCDC13, CCDC141, CCDC158, CCDC163, CCDC171, CCDC177, CCDC180, CCDC186, CCDC188, CCDC27, CCDC33, CCDC39, CCDC54, CCDC63, CCDC87, CCDC88A, CCDC88B, CCHCR1, CCKAR, CCL1, CCL4, CCN4, CCNB3, CCND1, CCNG2, CCNL1, CCPG1, CCR7, CD109, CD14, CD163, CD177, CD27, CD300C, CD302, CD40, CD80, CD81, CDC37, CDC37L1, CDC50B, CDCA7L, CDCP2, CDH10, CDH12, CDH19, CDH24, CDH6, CDK1, CDK11B, CDK12, CDK13, CDK18, CDK5R1, CDON, CDX2, CECR2, CEL, CELF3, CELF6, CELSR1, CENPC, CENPO, CEP112, CEP131, CEP152, CEP290, CEP295, CEP350, CEP72, CERS1, CFAP184, CFAP210, CFAP276, CFAP47, CFAP57, CFAP92, CFAP97, CFH, CFI, CFLAR, CGN, CHD1L, CHD3, CHD8, CHD9, CHID1, CHM, CHRNA1, CHRNA4, CHRNA7, CHRNB1, CHRNG, CHST1, CIBAR1, CIITA, CIMIP2A, CIP2A, CLCN1, CLCN5, CLDN12, CLEC16A, CLEC17A, CLEC5A, CLIP1, CLN3, CLSTN2, CLTCL1, CLVS1, CMPK1, CMYA5, CNGA4, CNGB3, CNKSR1, CNOT1, CNOT7, CNTN2, CNTN5, CNTNAP1, CNTNAP2, CNTNAP4, CNTNAP5, CNTRL, COG1, COG2, COL11A2, COL1A2, COL20A1, COL25A1, COL27A1, COL4A5, COL5A2, COL6A2, COL6A3, COL6A5, COL6A6, COMTD1, COPS7B, CORO6, CORO7, COX18, CPA2, CPA4, CPA6, CPAMD8, CPAP, CPD, CPS1, CPT2, CRACD, CRB1, CRB2, CREB3L3, CRIM1, CRISP1, CRLF1, CROCC, CRTAC1, CRTC1, CRYBG1, CRYBG2, CRYBG3, CSF3R, CSMD1, CSMD3, CSNK2A1, CSNK2A2IP, CSPG4, CTH, CTNNA2, CTNND2, CTR9, CTTNBP2, CUL2, CUL3, CUL5, CUL9, CUX2, CYB561, CYP26A1, CYP2B6, CYP2W1, CYP46A1, CYSLTR2, DAAM2, DAO, DAPP1, DBH, DBN1, DBR1, DCAF6, DCHS1, DCHS2, DCLK3, DCLRE1A, DDA1, DDB1, DDI2, DDX41, DDX46, DDX54, DENND11, DENND2A, DENND3, DEPDC1, DEPDC4, DERL2, DFFB, DGCR8, DGKH, DGKI, DHX30, DHX32, DHX9, DIAPH2, DICER1, DIRAS2, DLG2, DMD, DMRT1, DMRT3, DMXL1, DNA2, DNAAF1, DNAAF3, DNAH1, DNAH11, DNAH14, DNAH17, DNAH3, DNAH5, DNAH7, DNAH9, DNAJB12, DNAJB8, DNAJC1, DNASE1, DNASE1L1, DNMT1, DNTTIP2, DOCK1, DOCK10, DOCK2, DOCK7, DOCK9, DOLK, DOP1A, DPEP2NB, DPH5, DPP6, DPYS, DPYSL5, DRC3, DRP2, DSC1, DSE, DSP, DST, DTWD2, DTX3L, DUOX1, DUT, DYNC1H1, DYNC1I2, DYNC1LI2, DYNC2H1, E2F4, E2F6, EAF1, EBF2, ECEL1, ECI1, ECRG4, EDARADD, EDC4, EDIL3, EDNRA, EEFSEC, EFCAB10, EFCAB3, EFCAB6, EFCAB8, EFHB, EFL1, EGR2, EGR4, EIF2AK3, EIF3A, EIF4B, EIF4G2, EIF4G3, EIF5B, ELAVL1, ELAVL4, ELFN1, ELFN2, ELOA, EML2, EML5, EMP2, ENAH, ENO2, ENPP1, ENPP7, EPHA10, EPHA5, EPHA6, EPHB1, EPHB2, EPPK1, EPRS1, EPS8L3, ERGIC1, ERICH6, ERMAP, ESD, ETNK2, ETV5, ETV7, EVL, EVPL, EXD3, EXOC1, EXOC3L1, EXOC6B, EXTL3, EYS, EZH2, F13B, F8, F9, FAABTP, FAAH, FAAP100, FADD, FAM120A, FAM120B, FAM135B, FAM170A, FAM221B, FAM81A, FANK1, FASTKD2, FASTKD3, FAT1, FAT2, FAT3, FBF1, FBH1, FBLN1, FBN3, FBXL16, FBXL19, FBXO27, FBXO39, FBXO40, FBXW5, FCER1A, FCRL1, FCRL3, FDX1, FETUB, FFAR4, FGD3, FGD6, FGFBP1, FGFR1, FGFR4, FHAD1, FHDC1, FHIP1B, FHOD3, FLNA, FLNC, FMO3, FNDC3B, FNDC4, FNDC7, FOXD2, FOXN1, FOXP4, FOXQ1, FPGS, FREM3, FRMD4A, FRMPD1, FSCN2, FSHB, FSIP2, FTCD, FYN, FZD10, FZD2, FZD8, GABPB1, GABRA1, GABRA2, GABRE, GABRG3, GALC, GALNT17, GALNT3, GALNT9, GAP43, GAPDHS, GAS2L3, GATA2, GATAD2B, GBE1, GBF1, GCC2, GCK, GCM1, GCNT2, GDAP2, GDF9, GDPD1, GFRA1, GFRA2, GIGYF2, GIMAP6, GIT2, GJA5, GLA, GLI2, GLI3, GLIS2, GLIS3, GLYAT, GLYATL2, GMEB1, GNB4, GNE, GNL1, GNRHR, GOPC, GP2, GP6, GPAM, GPC3, GPR158, GPR35, GPR37L1, GPR55, GRAMD1A, GRB14, GREB1, GREB1L, GRHL1, GRHL3, GRIA3, GRIA4, GRID1, GRID2, GRIK3, GRIK5, GRIN2A, GRIN2B, GRIN3B, GRK3, GRM5, GRM6, GRM7, GSTP1, GTF2E2, GTF2H2, GTF3A, GTF3C1, GUCY1A2, GUCY1B1, GUSB, GXYLT1, GYPC, H6PD, HACL1, HAL, HAPLN4, HAS1, HAUS6, HAUS7, HBP1, HBZ, HCN3, HDAC5, HEATR3, HECTD1, HECW2, HELZ2, HEPHL1, HERC4, HFM1, HIP1, HIVEP1, HLX, HMCN1, HMGN5, HMGXB3, HMMR, HOXA3, HOXC10, HPGDS, HPN, HRH2, HSD17B11, HSD17B13, HSD3B2, HSPA8, HSPA9, HSPG2, HTR1A, HTR4, HTT, HYDIN, ICAM3, IDH3A, IFI30, IFT140, IFT57, IGDCC3, IGSF8, IGSF9B, IKBKB, IKBKE, IKZF4, IL10RA, IL12RB2, IL17C, IL1R1, IL21R, IL31RA, ILF2, IMPDH1, IMPG2, INA, INAFM2, INF2, INPP4A, INPP4B, INPP5J, INSC, INTU, INVS, IPO4, IPO9, IQGAP1, IQSEC1, IRF2BPL, IRS1, IRS4, ISYNA1, ITGA11, ITGA9, ITGAV, ITGB3, ITIH4, ITIH6, ITPKB, ITSN1, ITSN2, JMJD1C, JPH3, JRK, JRKL, JUP, KANSL2, KANSL3, KAT6A, KATNIP, KBTBD8, KCNA4, KCNB2, KCNE4, KCNH2, KCNH3, KCNH7, KCNJ3, KCNJ6, KCNMA1, KCNQ1, KCNS1, KCNS2, KCNU1, KCTD9, KDM4A, KDM5B, KDM6A, KDM6B, KDM7A, KEL, KHK, KIAA0319L, KIAA1143, KIAA1671, KIAA2012, KIF23, KIF26B, KIF27, KIFAP3, KIRREL1, KIRREL3, KIT, KLC4, KLHDC7A, KLHL1, KLHL13, KLHL2, KLHL6, KLK15, KLK8, KMT2B, KMT2C, KMT2D, KNDC1, KNTC1, KRI1, KRT13, KRT18, KRT33A, KRT36, KRT7, KRT76, KRT82, KSR2, LAMA1, LAMB4, LAMC1, LARS1, LDLRAP1, LEO1, LEPR, LGR6, LHFPL1, LIFR, LIG1, LIG3, LIMS2, LINGO1, LLGL1, LMAN1, LMNB1, LMNB2, LMNTD2, LMO1, LONP2, LOXL2, LPAR3, LPP, LRBA, LRMDA, LRP2, LRRC45, LRRC7, LRRC74B, LRRC8B, LRRC9, LRRK1, LRRK2, LRRN1, LRRN2, LRTM1, LRTM2, LTA4H, LTBP1, LY75, LYN, LYPD3, LYSMD2, LYST, MACC1, MACF1, MACO1, MAD1L1, MAGI1, MAML2, MAN1A2, MAN1C1, MAN2A1, MANEA, MAP1B, MAP2K1, MAP3K12, MAP3K2, MAP3K9, MAP6, MAP6D1, MAP9, MAPK11, MAPK8IP2, MARCHF8, MARK4, MARS1, MASP2, MAST2, MATK, MATN3, MATR3, MBD1, MBOAT2, MBTPS2, MCCC1, MCF2, MCF2L, MCF2L2, MCM3, MCM4, MCM9, MCOLN3, MCTP1, MDM2, MDN1, MEF2B, MEFV, MEIS2, MEIS3, MELTF, MEST, MET, METTL27, MEX3B, MFAP1, MFN2, MFSD6L, MGA, MIB1, MIB2, MICAL1, MICAL2, MICAL3, MICALL2, MINDY4, MIOS, MIS18A, MKI67, MKS1, MLIP, MMEL1, MMP24, MMP3, MMS22L, MORF4L2, MOXD1, MPDZ, MPEG1, MPIG6B, MPST, MRC1, MRC2, MROH1, MRPL42, MRPS30, MS4A12, MSH3, MSI1, MSLN, MST1, MST1R, MTMR2, MTPN, MTREX, MTSS2, MTUS2, MUC2, MUC5B, MVK, MYBBP1A, MYBL2, MYBPC2, MYCBPAP, MYH1, MYH15, MYH2, MYH7, MYO15A, MYO16, MYO18B, MYO1A, MYO1D, MYO1F, MYO1H, MYO3B, MYO5B, MYO5C, MYO7A, MYO9A, MYPN, MYSM1, N4BP1, NAB2, NACAD, NADK, NANOS3, NAPRT, NAV1, NAV3, NBEA, NBL1, NCAN, NCAPD2, NCF4, NCKAP1, NCOA6, NCOA7, NDC80, NDNF, NDRG4, NDUFA10, NDUFV3, NEGR1, NEIL2, NEIL3, NEURL1, NEUROD1, NFAM1, NFATC3, NFATC4, NFYA, NHSL1, NIPBL, NKRF, NKX2-5, NLGN3, NLRP14, NMBR, NOC2L, NOS1AP, NOTCH2, NOX4, NOX5, NPAS1, NPAS4, NPC1L1, NPHP3, NPL, NPM1, NR2F1, NR4A1, NRAS, NRDE2, NRG1, NRN1, NRXN1, NRXN2, NRXN3, NSF, NSMCE4A, NT5C1B, NT5C3B, NTNG1, NTRK3, NUCB2, NUDCD1, NUDT18, NUF2, NUMBL, NUP107, NUP153, NUP188, NUP205, NUP35, NUP98, NUTF2, NVL, NWD1, NWD2, NXF1, NXPH2, OAT, OAZ3, OBI1, OBSCN, OC90, OCLN, OFD1, OGFRL1, OPHN1, OPLAH, OPN3, OR10J1, OR10S1, OR51S1, OR5I1, OR5W2, OR8D1, OSBPL10, OSBPL3, OTOG, OTOGL, OTUB1, OTUD7A, OTULINL, OXNAD1, P2RX7, P2RY10, P2RY8, P4HA3, PABPC1L, PACS1, PACS2, PAFAH1B2, PAH, PAK5, PAPSS2, PARD3, PARD3B, PARP1, PARP4, PAX2, PAX3, PAX8, PAXIP1, PCDH15, PCDH17, PCDH19, PCDH7, PCDHB3, PCDHGA2, PCDHGC3, PCGF3, PCK1, PCLO, PCNT, PCNX1, PCOLCE, PCSK2, PCSK6, PDCD6, PDE1B, PDE3A, PDE5A, PDE9A, PDGFRB, PDSS2, PDXDC1, PDZD4, PDZRN3, PECR, PEG10, PELP1, PER2, PER3, PERM1, PES1, PEX5L, PFKFB1, PFKFB2, PFKL, PGP, PHB1, PHC2, PHF21B, PHF3, PHGDH, PHKA1, PHKA2, PHKB, PHLDB1, PHLPP1, PIANP, PIGO, PIGR, PIGV, PIK3CA, PIK3CG, PIK3R1, PIK3R4, PIKFYVE, PIP5K1A, PIP5K1C, PIPOX, PITPNA, PITPNM2, PIWIL1, PIWIL3, PIWIL4, PKD1, PKD2L2, PKM, PLA2G2A, PLA2G4A, PLAT, PLCH1, PLCL2, PLD1, PLD3, PLEC, PLEKHA1, PLEKHA6, PLEKHA7, PLEKHH1, PLK4, PLPP3, PLPPR4, PLPPR5, PLS3, PLVAP, PLXDC2, PLXNA3, PLXNB1, PLXNB2, PMFBP1, PNPLA3, PODXL, POFUT2, POGLUT3, POGZ, POLH, POLQ, POLR3A, POLR3B, POMGNT1, POMP, PON2, PON3, POU6F1, PPFIBP2, PPP1R21, PPP1R27, PPP1R3A, PPP1R3F, PPP1R9A, PPP2CA, PPP2R3B, PPP3CA, PPP5C, PPP6R1, PPP6R3, PRCC, PRDM15, PRDM16, PRDM5, PREP, PRICKLE3, PRKAA1, PRKD1, PRKD3, PRODH2, PROM1, PRPF18, PRPF31, PRPF38A, PRPF6, PRPF8, PRRC1, PRRT1, PRSS21, PRSS55, PRTG, PSD, PSD3, PSMA6, PSMB10, PSMD2, PSME4, PSPH, PSTPIP1, PTBP2, PTGFRN, PTGS1, PTK7, PTPN2, PTPN22, PTPN4, PTPN9, PTPRB, PTPRC, PTPRD, PTPRJ, PTPRU, PUSL1, PVALB, PXDNL, PYM1, QKI, QRSL1, RAB11FIP3, RAB28, RAB29, RAB34, RAB3GAP1, RAB3IP, RAB44, RABGEF1, RAC1, RAC2, RAE1, RAF1, RALGAPA2, RALGAPB, RAMP1, RANBP2, RAP1A, RAPGEF2, RAPGEF5, RASA2, RASAL1, RASAL3, RASEF, RASGRP1, RASGRP3, RAVER2, RBM34, RBM39, RBP3, RCCD1, RDH13, RDH14, RDX, RELL1, RERE, REV3L, RFLNB, RFWD3, RFX3, RGS11, RGS12, RGS3, RHBDF2, RHPN2, RIMKLA, RIMS1, RIMS2, RINT1, RIPOR3, RNF115, RNF157, RNF207, RNF26, ROBO1, ROBO3, ROR2, RORC, RP1, RP1L1, RPH3A, RPL7, RPLP0, RPS6KA3, RPS6KA6, RPS6KL1, RPUSD3, RREB1, RRN3, RSF1, RSPH10B, RSRC1, RTN4, RUBCNL, RXFP2, RYR1, RYR2, RYR3, SACK1F, SAG, SART1, SART3, SASH3, SBF2, SCAF11, SCAF8, SCAP, SCCPDH, SCN11A, SCN1A, SCN5A, SCNN1D, SCNN1G, SCUBE1, SCUBE3, SDK1, SEC14L4, SECISBP2L, SEMA3D, SEMA3G, SEMA4F, SEMA6A, SEMA6B, SENP1, SEPTIN3, SEPTIN8, SERINC2, SERPIND1, SERPINH1, SETD2, SETDB1, SEZ6L2, SF3B2, SFMBT2, SFRP4, SGIP1, SGK2, SGMS1, SGO1, SGPP1, SGSM2, SH3D19, SH3GL1, SH3RF1, SHANK2, SHANK3, SHMT2, SHPRH, SHROOM4, SI, SIAH2, SIGLEC1, SIK2, SIK3, SIPA1L2, SIRT4, SIX4, SKIC3, SKIDA1, SKOR1, SLAIN2, SLC10A4, SLC11A1, SLC12A1, SLC12A2, SLC12A6, SLC16A2, SLC16A9, SLC20A2, SLC22A23, SLC22A3, SLC22A8, SLC25A20, SLC25A44, SLC28A3, SLC2A1, SLC2A6, SLC30A2, SLC38A10, SLC39A10, SLC3A2, SLC43A1, SLC44A2, SLC44A5, SLC4A1AP, SLC4A2, SLC4A3, SLC4A8, SLC5A5, SLC6A11, SLC6A14, SLC6A17, SLC7A11, SLC7A9, SLC9A2, SLC9B1, SLCO1C1, SLF2, SLITRK6, SLK, SLX4, SMAD5, SMARCA2, SMARCAL1, SMC1B, SMC6, SMCHD1, SMG1, SMG5, SMTNL2, SMYD4, SMYD5, SNAI1, SNPH, SNRK, SNTN, SNW1, SNX6, SOD2, SOHLH1, SORBS3, SORCS2, SOWAHD, SOX6, SP8, SPACA1, SPAG5, SPATA31F1, SPATS2, SPECC1, SPEG, SPEN, SPMAP1, SPMAP2, SPMIP7, SPOCD1, SPPL2C, SPPL3, SPRED2, SPRTN, SPTA1, SPTAN1, SPTB, SPTBN4, SPTBN5, SPTLC2, SRP54, SRRM1, SRSF9, SSH1, SSH2, SSTR3, ST13, ST3GAL3, ST3GAL6, STAB1, STAG3, STARD13, STARD3, STARD8, STARD9, STAT2, STAT4, STAU2, STEAP2, STIL, STK32C, STK38L, STXBP1, STXBP6, SULF1, SULT4A1, SUN2, SUPT20H, SUPT6H, SUSD2, SUSD3, SUSD4, SV2A, SVEP1, SVIL, SWAP70, SYN1, SYNDIG1, SYNE1, SYNE2, SYNGAP1, SYNJ2, SYNM, SYNRG, SYT4, SYT8, SYTL2, TAAR6, TADA3, TAF1, TAF1B, TAF1C, TAF5L, TAFA5, TAGAP, TANC1, TANC2, TARBP1, TARS2, TASOR2, TBC1D1, TBC1D10C, TBC1D14, TBC1D19, TBC1D25, TBC1D5, TBC1D8, TBP, TBR1, TBX15, TBX18, TBX20, TBX22, TCF12, TCF4, TCF7L1, TCHH, TDRD9, TECPR1, TECTA, TELO2, TENM1, TENM2, TENM4, TEP1, TERB1, TET2, TEX14, TEX15, TFAP4, TFCP2, TFR2, TG, THEMIS2, THNSL1, THOC1, THOC2, THOC3, THRAP3, THSD1, TIAM1, TIAM2, TICAM2, TIPE1, TIRAP, TKT, TLK1, TMC3, TMC5, TMC8, TMEM126A, TMEM131L, TMEM132A, TMEM135, TMEM170B, TMEM214, TMEM233, TMEM238, TMEM245, TMEM268, TMEM35A, TMEM61, TMEM67, TMPRSS12, TMPRSS2, TMTC4, TNFRSF11B, TNFSF11, TNIK, TNNI2, TNNI3K, TNNT2, TNPO1, TNRC6A, TNRC6B, TNRC6C, TNS2, TNS3, TOM1, TOM1L2, TOP1, TOPBP1, TOPORS, TP53, TPMT, TPRKB, TPST1, TPTE, TRABD2A, TRAP1, TRAPPC9, TRAT1, TRDN, TREH, TRHDE, TRIM29, TRIM33, TRIM37, TRIM69, TRIM71, TRIML1, TRMT5, TRMT61B, TRPC5, TRPC7, TRPM4, TRPV1, TRPV2, TRPV4, TSGA10IP, TSPAN6, TSPOAP1, TSR1, TSSK6, TTC22, TTC28, TTC3, TTI1, TTLL4, TTN, TUBE1, TUBGCP5, TUBGCP6, U2SURP, UAP1, UBAC2, UBALD2, UBE2G1, UBE2T, UBE3D, UBQLN3, UBR4, UBTF, UBXN10, UFL1, UFM1, UGDH, UGGT1, UGT1A1, UNC13A, UNC5D, UNC80, URAD, URGCP, USH1G, USH2A, USP15, USP32, USP34, USP45, USP9X, UST, UTP18, UTRN, VAT1L, VAV1, VBP1, VCAN, VEGFD, VEZF1, VGLL4, VIM, VIPAS39, VIRMA, VMP1, VPS13B, VPS13C, VPS26C, VPS54, VSIG10L, VWA5B1, VWC2, VWF, WASHC3, WBP2NL, WDFY4, WDR11, WDR12, WDR19, WDR20, WDR26, WDR27, WDR62, WDR64, WDR70, WDR83, WDR86, WDTC1, WFIKKN2, WHRN, WNK2, WNK4, WNT5A, WNT6, WNT7B, WNT8A, WNT8B, WSCD2, WWC3, WWP2, XIRP2, XKR4, XPC, XPNPEP1, XPO6, XRCC2, YARS1, YBX1, YEATS2, YOD1, YTHDF1, ZBTB18, ZBTB5, ZC3H11A, ZC3H12B, ZC3H12C, ZC3H14, ZCCHC24, ZDBF2, ZFAND6, ZHX3, ZKSCAN1, ZNF292, ZNF385D, ZNF462, ZNF512, ZNF521, ZNF541, ZNF574, ZNF638, ZNF654, ZNF692, ZNF775, ZNF804A, ZNF827, ZNF830, ZNF831, ZNF865, ZSWIM4, ZYX, ZZEF1
Column: EMS174270-supplement-Table_S7.xlsx-Table_S7A-Unnamed_3
Caption: represent the six coding mutations identified in this gene, all of which are truncating (**Tables S7**)

Genes (174): AASS, ACTRT3, AGPAT5, AGRN, ALDH1A1, AMPD3, ANKHD1, ANKIB1, ANKRD9, ANO5, APOB, ARHGAP32, ARHGEF17, ARID4B, ATP12A, ATP6V1C1, ATXN10, AURKAIP1, BBS1, BCORL1, BICDL2, BICRAL, BRD9, CACNA1A, CACNG2, CATSPERE, CCDC116, CCDC124, CCND1, CD163, CDC42EP2, CDC45, CELSR2, CERK, CHRNG, CNNM3, CNNM4, CNTN4, COL6A2, COP1, CR2, CREBBP, CSMD2, CUL7, CUL9, DISP3, DNAH9, DOCK2, DOK6, DTNA, DYM, ENTREP1, EPB42, F13B, FADS3, FBXW9, FPGT, FRAS1, FREM1, FSIP2, FUT8, GPR174, GRIK4, GRIN2C, HAO2, HBP1, HMCN1, HTR4, IGF2R, INSR, INVS, ITGA1, ITGA9, KASH5, KCNE2, KIF1A, KLHDC4, KLK8, KLK9, KMT2B, KMT2D, KSR1, LGI4, LRRC72, LZTR1, MAP1B, MAP3K10, MAP9, MARCHF10, MARCHF6, MARCKS, MLC1, MPDZ, MTIF2, MYCBP2, MYH10, MYO15B, NAP1L1, NDST4, NF2, NFYC, NOL10, NPAS1, NWD2, OBI1, OBSCN, OLFML2A, OR6V1, OTOG, P4HB, PAPPA2, PATZ1, PCSK2, PCSK7, PDE10A, PDE6B, PIK3CA, PKD1, PLA2G7, POC5, PPIP5K2, PRG4, PROC, PTCH1, PUM1, QTMAN, RAI1, RANBP9, RBM10, RBM23, RFTN1, RHBDL3, RIPOR1, ROCK1, RRP1, RTF1, SACK1D, SBF2, SBK1, SCD5, SCNN1B, SEC62, SH3BP4, SLC67A2, SLC6A18, SLCO2A1, SMIM32, SNAP91, SOS1, SOX17, SOX9, SPAG9, STXBP4, SUPT16H, SYN1, SYNRG, TAF2, TARM1, TBC1D17, THBS4, TK2, TMEM108, TMPRSS11E, TP73, TRMT10B, TTC28, TTLL11, TTN, TULP2, UBQLN1, UBXN10, VWDE, YJEFN3, ZNF385A
Column: EMS174270-supplement-Table_S7.xlsx-Table_S7B-Unnamed_3
Caption: represent the six coding mutations identified in this gene, all of which are truncating (**Tables S7**)

Genes (40): ADGRB3, ATP1A3, CA7, CACNA1H, CFAP54, CHRNA4, CNGA2, COL9A1, EIF3A, EPHA4, FAT1, GALNT7, GJA1, HECTD4, ITPRIPL2, JADE1, KIFBP, NLN, NOTCH2, OGDHL, OR56B1, OSER1, PCDH17, PIK3C3, PIK3CA, PKD1, PTPRD, RASSF4, SLC41A1, SOX3, SYT13, TARS3, THSD7B, TMEM143, TP53, TRIO, TTC21A, USP20, WIZ, ZMIZ2
Column: EMS174270-supplement-Table_S7.xlsx-Table_S7C-Unnamed_3
Caption: represent the six coding mutations identified in this gene, all of which are truncating (**Tables S7**)

Paper: PMC7614631 (part 3 of 3)
